Source: Rummagene, which extracts columns of genes from supplementary tables. Genes are given as human symbols even where the study used another organism, and not in the table's order.

Genes (20): CLPTM1, CCDC61, PPP5C, KLC3, PPP1R13L, NECTIN2, FOXA3, HIF3A, FOSB, CEACAM19, DMWD, EXOC3L2, GEMIN7, SYMPK, NANOS2, ERCC2, CBLC, DMPK, PVR, OPA3
Column: Table_5.XLSX-ADNI_cis_eqtls_AD_C_mapped-Gene
Caption: Supplementary Table **S5**  Click here for additional data file

Genes (7): NFYB, CHD2, IRF1, SP1, NFYA, STAT3, MXI1
Column: Table_6.XLSX-rs769449-TF
Caption: Supplementary Table **S6**  Click here for additional data file

Paper: PMC6166008
